Paper: PMC4347565
Gene lists read by software from the paper's tables and supplementary files (Rummagene). Names were converted to human gene symbols, whatever the organism studied; row order is not kept.

Column: s13023-014-0121-9.nxml--Gene
Caption: In **1**  Clinical characteristics of myofibrillar myopathy patients with an identified mutationDESFLNCMYOTZASPBAG3CRYAB
Genes (6): MYOT, FLNC, LDB3, CRYAB, DES, BAG3
